Paper: PMC3617172 (part 1 of 4)
Source: Rummagene, which extracts columns of genes from supplementary tables. Genes are given as human symbols even where the study used another organism, and not in the table's order.

Column: pone.0060213.s010.xlsx-D_Veh-U_Veh-Symbol
Caption: The significantly changed genes (>1.5 fold, q<0.05) were retrieved and annotated (**Table S1**)  Gene lists (>1.5 fold, q<0.05).(XLSX)  Click here for additional data file
Genes (2386): A4GALT AARS1 AARSD1 ABCA1 ABCA12 ABCB1 ABCB4 ABCB7 ABCB9 ABCC3 ABCC5 ABCE1 ABHD12 ABHD16A ABI2 ABLIM1 ABLIM3 ABTB1 ABTB3 ACAT1 ACBD7 ACKR3 ACOT7 ACOT9 ACOX3 ACSS2 ACTA2 ACTG2 ACTL6A ACVR1 ADA ADAM19 ADAMTS5 ADAP1 ADARB1 ADCY6 ADGRB2 ADGRG1 ADGRL1 ADHFE1 ADISSP ADM ADORA2B ADRB2 ADSL AEN AFAP1L1 AFF1 AFG3L2 AGO1 AGPAT1 AHNAK AIF1L AIMP2 AIRIM AK1 AK2 AK3 AK5 AKAP11 AKAP13 AKR1A1 AKR1B1 AKR1C3 AKR7A3 ALAD ALDH16A1 ALDH1A3 ALDH1B1 ALG14 ALKBH3 ALOX5 ALPK2 ALYREF AMD1 AMMECR1 AMOT AMY1A ANAPC10 ANAPC15 ANGPTL4 ANKRA2 ANKRD10 ANKRD13A ANKRD16 ANKRD29 ANKRD33 ANKRD37 ANKRD9 ANLN ANP32B ANPEP ANTXR2 ANXA3 ANXA4 AOX1 AP1S1 AP1S2 APAF1 APLP1 APOBEC3B APOBEC3C APOBEC3F APOLD1 APP APPBP2 ARF1 ARF5 ARHGAP1 ARHGAP11A ARHGAP11B ARHGAP19 ARHGAP33 ARHGDIB ARHGEF18 ARHGEF3 ARHGEF6 ARID3A ARID5B ARL2 ARL4A ARL4C ARMCX3 ARSA ARSD ARSI ASAP2 ASB13 ASPM ASTN2 ATAD2 ATAD3A ATF3 ATF5 ATG4B ATL3 ATOH8 ATOSA ATP1A1 ATP2A2 ATP2B4 ATP2C1 ATP5F1C ATP5F1D ATP5MC1 ATP5ME ATP5PB ATP6AP2 ATP6V0C ATP6V0D1 ATP6V0E1 ATP6V0E2 ATP6V1B2 ATP6V1D ATP6V1E1 ATP6V1F ATP9A ATPAF1 ATRIP AUNIP AURKA AURKAIP1 AURKB AXIN2 AXL B2M B3GAT3 BAAT BABAM1 BABAM2 BACC1 BANF1 BARD1 BAX BBX BCAP29 BCAT1 BCAT2 BCCIP BCHE BCKDHA BCL2 BCL2L1 BCL2L12 BCS1L BDNF BEX2 BEX3 BEX4 BHLHE40 BICC1 BIK BIRC3 BIRC5 BKGD BLCAP BLM BLOC1S2 BMP1 BMP4 BMPR2 BMS1 BNIP1 BNIP3 BNIP3L BOD1 BOLA3 BOP1 BORA BRD8 BRI3 BRIX1 BRSK1 BSDC1 BST1 BST2 BTBD10 BTF3 BTG1 BTG2 BTN3A2 BUB1 BUB1B BUB3 BUD23 BYSL BZW2 C11orf68 C18orf54 C19orf33 C1QBP C1QL4 C1QTNF1 C1R C1S C3 C6orf58 C8orf33 CA12 CA2 CAB39 CALCOCO1 CAMK2N1 CAMSAP2 CANT1 CARM1 CASK CASP1 CASP3 CASP4 CAV1 CAVIN2 CAVIN3 CBLN2 CBR3 CBX5 CCBE1 CCDC106 CCDC138 CCDC14 CCDC148 CCDC198 CCDC34 CCDC59 CCDC77 CCDC90B CCDC92 CCDC9B CCL2 CCL20 CCN1 CCNA2 CCNB1 CCNB1IP1 CCNB2 CCNC CCND1 CCND2 CCNDBP1 CCNF CCNG1 CCNH CCPG1 CCT2 CCT3 CCT6A CCT6B CCT7 CCZ1B CD24 CD276 CD320 CD44 CD46 CD59 CD70 CD82 CDA CDC123 CDC20 CDC23 CDC25A CDC25B CDC25C CDC42BPB CDC45 CDC50A CDCA2 CDCA3 CDCA4 CDCA5 CDCA7L CDCA8 CDCP1 CDH10 CDH13 CDIP1 CDK18 CDK5RAP2 CDK5RAP3 CDK6 CDK7 CDKN1A CDKN2A CDKN2B CDKN2C CDKN2D CDKN3 CEACAM1 CEBPB CEBPD CEL CELSR3 CEMIP2 CENPA CENPE CENPF CENPL CENPM CENPN CENPV CENPW CEP104 CEP135 CEP152 CEP20 CEP55 CEP85 CERS5 CERS6 CES2 CFAP58 CFAP68 CFB CFH CGB1 CGB5 CGGBP1 CGN CGNL1 CHCHD4 CHCHD6 CHD9 CHEK1 CHIC2 CHLSN CHMP6 CHPF CHRAC1 CHST14 CHST15 CHST7 CIAPIN1 CIRBP CITED4 CKAP2 CKAP2L CKAP5 CKB CKLF CKS1B CKS2 CLCA2 CLCN7 CLDN1 CLDN2 CLDN23 CLEC4E CLIP2 CLPP CLPX CLSTN1 CLTA CLTRN CMBL CMC2 CMIP CMSS1 CMTM3 CMTM4 CNIH3 CNOT7 CNOT9 CNPY3 CNRIP1 CNTNAP2 CNTROB COASY COBLL1 COL16A1 COL18A1 COL27A1 COL4A2 COL4A5 COL7A1 COL8A1 COMMD2 COPE COPRS COPS3 COPS4 COPS6 COPZ2 COQ2 COQ3 COQ8A CORO1B COX16 COX5A COXFA4L3 CPD CPE CPEB2 CPQ CPSF2 CPSF4 CREBRF CREG1 CRELD1 CRLF3 CRLS1 CRMP1 CROT CRTAP CRYAB CS CSE1L CSF2 CSMD3 CSNK1A1 CSNK1G1 CST3 CSTF2 CSTF3 CTCFL CTDSPL CTHRC1 CTNNAL1 CTPS1 CTSA CTSB CTSD CTSV CTSZ CTTN CUL1 CUTA CWC27 CWF19L1 CXADR CXCL1 CXCL12 CXCL16 CXCL2 CXCL5 CXCL6 CXCL8 CXorf38 CYB561A3 CYB5A CYB5R1 CYBC1 CYBRD1 CYC1 CYFIP2 CYGB CYP27A1 CYP2J2 CYP2S1 CYRIB CYSTM1 CYTH1 CYTL1 D2HGDH DAB2 DAW1 DAZAP1 DCAF15 DCAKD DCBLD2 DCDC2 DCN DCPS DCTN3 DCUN1D3 DCUN1D5 DCXR DDIAS DDIT3 DDIT4 DDIT4L DDR1 DDX10 DDX18 DDX19B DDX21 DDX24 DDX39A DDX46 DDX60 DEF8 DEGS1 DENND2A DENND2B DENND6B DEPDC1B DEPP1 DESI2 DGKA DGLUCY DHCR24 DHRS11 DHRS3 DHX33 DHX38 DIAPH3 DIMT1 DIS3L DIXDC1 DKC1 DKK3 DLGAP5 DLL3 DNAI3 DNAJB6 DNAJB9 DNAJC12 DNAJC9 DNASE2 DNLZ DNPH1 DNTTIP1 DOCK2 DORIP1 DPCD DPH2 DPH5 DPP4 DPYSL2 DPYSL4 DRAM1 DRAP1 DRAXIN DSE DTD1 DTNA DTX2 DUS2 DUS3L DUSP10 DUSP12 DUSP3 DUSP5 DUSP6 DUSP8 DUT DYRK2 DYSF E2F2 E2F5 EBI3 EBNA1BP2 EBP ECHDC3 ECI2 ECPAS EDEM2 EDF1 EDNRA EEF1A2 EEF1AKMT3 EEF1B2 EEF2 EEIG1 EFCAB11 EFEMP1 EFHD1 EFNA1 EFNB1 EFTUD2 EGR1 EI24 EIF1AX EIF2A EIF3B EIF3E EIF3F EIF3G EIF3I EIF3J EIF3K EIF3L EIF3M EIF4A2 EIF4A3 EIF5 EIF5A EIF6 ELAPOR1 ELF1 ELF3 ELMO2 ELOC EMC4 EMC9 EMD EMG1 EMP3 ENC1 ENO2 ENSA ENTREP1 ENTREP3 EPAS1 EPB41L2 EPB41L3 EPDR1 EPHA4 EPHX1 EPSTI1 ERAL1 ERCC1 ERCC5 ERCC6L ERP29 ESPL1 ESYT2 ETS1 ETS2 ETV5 ETV6 EWSR1 EXO1 EXOG EXOSC10 EXOSC2 EXOSC3 EXOSC5 EXOSC6 EXOSC8 EXOSC9 EXT1 EXT2 EYA3 F3 FAAP100 FAAP20 FADS1 FAM107B FAM110A FAM110B FAM133B FAM13B FAM149A FAM174B FAM20C FAM216A FAM89B FANCD2 FANCG FANCI FARP1 FAS FASTKD3 FASTKD4 FAT1 FBL FBN1 FBN2 FBXL13 FBXO22 FBXO32 FBXW4 FBXW7 FBXW9 FCGRT FECH FERMT1 FERMT2 FEZ1 FGB FH FHL1 FHL2 FHOD3 FIBP FICD FILIP1L FIRRM FJX1 FKBP1A FKBP5 FLG FLRT2 FMNL2 FN1 FN3KRP FNBP1 FNDC4 FOLR3 FOSL1 FOXA1 FOXC1 FOXD1 FOXM1 FOXN3 FOXO1 FOXO3 FOXRED1 FRAS1 FRMD6 FST FTSJ1 FUCA1 FUOM FUT8 FXR1 FXYD2 FYN G0S2 GAA GAB2 GABARAPL1 GAD1 GADD45A GALK1 GALNT11 GALNT12 GAMT GAR1 GART GAS2L3 GAS6 GASK1B GBA1 GBE1 GBP1 GBP2 GCAT GCHFR GCNT3 GCSH GDF15 GDF5 GEMIN4 GEMIN6 GFOD1 GFRA1 GGH GGT1 GGTLC2 GINS2 GINS3 GINS4 GIPC1 GJA1 GJB2 GLB1 GLIPR1 GLIPR2 GLIS3 GLOD4 GLRX3 GLS GMDS GMNN GNAQ GNB4 GNG10 GNG11 GNL2 GNL3 GNPTG GOLGA8B GOLGB1 GOLT1A GOT2 GPAA1 GPAM GPATCH4 GPC1 GPC4 GPHN GPN1 GPN2 GPR137B GPR37 GPRC5C GPRIN2 GPSM2 GPT2 GPX1 GRB10 GRB14 GREM1 GRN GRPEL1 GRWD1 GSDMB GSDME GSTCD GSTM1 GSTM2 GSTM4 GSTO2 GSTZ1 GTF2A2 GTF2H3 GTPBP6 GTSE1 GUF1 H1-0 H1-2 H2AC18 H2AX H2AZ1 H2BC12 H2BC5 H3-3B H4C3 HACL2 HADH HAPLN1 HAS3 HASPIN HAUS4 HAUS7 HAUS8 HBD HBEGF HBP1 HCFC1R1 HDAC3 HDAC9 HDDC2 HDHD5 HEATR1 HEBP2 HELZ2 HERC5 HERC6 HES1 HEXB HFE HHAT HHEX HIF1A HIRIP3 HJURP HKDC1 HLA-A HLA-DMA HLA-DOA HLA-F HLA-G HM13 HMBS HMCES HMGB1 HMGB2 HMGB3 HMGCR HMGCS1 HMGN2 HMMR HMOX1 HNF1B HNRNPA1 HNRNPA2B1 HNRNPA3 HNRNPAB HNRNPC HNRNPH3 HNRNPL HNRNPM HNRNPR HOGA1 HOMER2 HOOK1 HOXA9 HOXB5 HOXB8 HOXD4 HROB HS1BP3 HS3ST1 HS3ST3A1 HSCB HSD11B1L HSD17B10 HSD17B4 HSDL2 HSP90AA1 HSP90AB1 HSPA12A HSPA14 HSPA2 HSPA4L HSPA5 HSPB8 HSPBP1 HSPD1 HTATIP2 HTRA1 HYLS1 IAH1 IARS2 ICAM2 ICMT ID1 ID2 ID3 IDH2 IDH3B IDUA IFI16 IFI27 IFI27L2 IFI35 IFI44 IFI44L IFI6 IFIH1 IFIT1 IFIT3 IFITM1 IFITM2 IFITM3 IFNAR1 IFNGR1 IFRD2 IFT46 IFT56 IFT57 IGDCC4 IGF2R IGFBP3 IGFBP4 IGFBP5 IGFBP6 IGFBP7 IKBIP IL11 IL15 IL1A IL1B IL27RA IL32 IL4I1 IL6 IL7R ILF2 ILF3 IMP4 IMPDH2 INA INCENP INF2 INO80E INPP4B INPP5D INPPL1 INSIG2 INTS10 IP6K2 IPO11 IPO4 IQCK IQGAP1 IRAK1 IRAK2 IRF2BP2 IRF2BPL IRF7 IRF9 ISCA1 ISCU ISG15 ISG20 ITGA11 ITGA2 ITGA3 ITGAE ITGAV ITGB1 ITGB2 ITGB3 ITGB3BP ITGB5 ITM2C ITPR3 IVNS1ABP JADE1 JADE2 JADE3 JAG1 JAG2 JAK1 JMJD8 JUN JUP KARS1 KBTBD11 KCNIP1 KCNJ16 KCNJ8 KCTD4 KCTD5 KCTD9 KDELR2 KDM1A KHDRBS1 KIAA0319L KIAA1217 KIAA2013 KIDINS220 KIF11 KIF12 KIF14 KIF15 KIF18A KIF20A KIF20B KIF23 KIF2C KIF4A KIFC1 KIFC2 KLF11 KLF2 KLHL13 KLHL3 KMT5B KNSTRN KPNA2 KPNB1 KRT18 KRT19 KRT7 KRT80 KRT81 KYNU L1CAM LACTB LACTB2 LAGE3 LAMA3 LAMA5 LAMB1 LAMB3 LAMC2 LAMP1 LAMP2 LARGE1 LARP1B LARP4 LARP6 LAS1L LBH LBR LCAT LCN2 LEF1 LEPROT LGALS3BP LGALS9 LGALSL LGMN LGR4 LHB LHFPL2 LIAT1 LIMCH1 LIMS1 LIN9 LINGO2 LIPA LIPG LITAF LMF2 LMNA LMNB1 LMNB2 LMO4 LOX LOXL4 LPAR5 LPIN1 LPP LPXN LRATD2 LRFN3 LRIG1 LRMDA LRP11 LRPAP1 LRR1 LRRC17 LRRFIP2 LRRN3 LRRN4 LSAMP LSM3 LSM5 LSM7 LTAP1 LTBP3 LTBP4 LTBR LTV1 LUZP1 LY6E LY96 LYAR LYPD1 LYPLAL1 LZTR1 M6PR MACF1 MACROD1 MACROH2A1 MAD2L1 MAD2L2 MAFA MAGOH MAGOHB MAK16 MAL2 MALL MALSU1 MAMDC2 MAMDC4 MAN2B2 MANBA MAOA MAP1LC3A MAP3K7CL MAP3K8 MAP4K3 MAPK11 MAPK13 MAPK7 MAPKAP1 MAPKAPK5 MARF1 MASTL MATN2 MB21D2 MBOAT7 MBP MCM10 MCM8 MCRS1 MCUB MCUR1 MDK MED22 MED30 MELK MERTK METTL1 MEX3B MFGE8 MGARP MGAT4B MGLL MGRN1 MGST1 MGST3 MIB2 MICAL1 MICOS13 MIMS2 MIPEP MIS18BP1 MITF MIX23 MLEC MLLT11 MLPH MMACHC MME MMP11 MMP24 MMP7 MN1 MND1 MNS1 MNT MOAP1 MOCOS MPC1 MPP1 MPV17L2 MPZL2 MR1 MRGBP MRM3 MRPL1 MRPL11 MRPL12 MRPL15 MRPL16 MRPL19 MRPL20 MRPL21 MRPL22 MRPL23 MRPL28 MRPL30 MRPL35 MRPL37 MRPL38 MRPL4 MRPL43 MRPL51 MRPL53 MRPL55 MRPL58 MRPS10 MRPS12 MRPS15 MRPS16 MRPS18B MRPS2 MRPS22 MRPS24 MRPS27 MRPS34 MRPS6 MRPS7 MRPS9 MRRF MRS2 MRTO4 MSC MSI2 MSLN MSRB3 MT1E MT1G MT1M MT1X MTAP MTDH MTFR1 MTMR2 MTMR9 MTSS1 MTX1 MUC1 MVD MVP MX1 MX2 MXD3 MXD4 MYADM MYC MYD88 MYG1 MYH9 MYL5 MYLK NABP2 NADSYN1 NAE1 NAGK NAP1L1 NARS2 NAT10 NBL1 NBPF10 NBPF20 NCALD NCAM1 NCAPD2 NCAPG NCAPG2 NCEH1 NCKAP5 NCS1 NCSTN NDC1 NDC80 NDN NDRG4 NDST1 NDUFA7 NDUFA9 NDUFAB1 NDUFAF2 NDUFAF6 NDUFB10 NDUFB6 NDUFB7 NDUFB8 NDUFS3 NDUFS7 NDUFV1 NDUFV2 NECTIN3 NEDD4 NEDD4L NEDD9 NEFL NEK2 NELFCD NEU1 NEURL2 NEURL3 NEXN NFE2L1 NFE2L2 NFE2L3 NFKBIZ NGF NGLY1 NHERF1 NHLRC3 NHP2 NIBAN1 NIBAN2 NICN1 NIF3L1 NINJ1 NIP7 NIPSNAP2 NISCH NME1 NME1-NME2 NME2 NME6 NOB1 NOC4L NOL11 NOL6 NOL7 NOLC1 NOP16 NOP2 NOP53 NOP56 NOSIP NPC1 NPC2 NPDC1 NPEPPS NPM3 NPPB NPRL3 NPTN NPTX1 NR2F2 NRAS NRBP2 NRCAM NREP NRG1 NRIP1 NRIP3 NRP1 NSG1 NSMCE2 NSUN2 NT5C NT5C3B NT5DC2 NT5E NTM NTNG1 NTPCR NUAK2 NUCB1 NUCKS1 NUCLEOLIN NUDC NUDCD2 NUDT1 NUDT14 NUDT15 NUDT2 NUDT6 NUF2 NUP107 NUP155 NUP160 NUP188 NUP205 NUP35 NUP37 NUP54 NUP62 NUP88 NUP93 NUSAP1 NXN OAF OAS1 OAS2 OCIAD2 ODC1 ODF2 OIP5 OLFML2A OLFML3 OPA1 OPTN ORC1 ORC2 OSBPL2 OSBPL3 OSCAR OSCP1 OSTM1 OXR1 P2RX4 P3H2 P4HA2 PA2G4 PABPC1 PAG1 PAGR1 PAICS PAM PANK1 PAPLN PAPPA PARK7 PARL PARP1 PARP10 PARP12 PARP14 PARP2 PARP3 PARPBP PARVB PAX8 PAXIP1 PBK PBX3 PCED1B PCLAF PCMTD1 PCNA PCNP PCNX1 PCNX2 PCNX4 PDCD10 PDCD2L PDCD5 PDGFB PDHB PDLIM1 PDLIM7 PDSS1 PDZK1IP1 PEA15 PEMT PER2 PERP PEX11B PFAS PFDN6 PFKFB4 PGAP6 PGBD1 PGCKA1 PGM2 PHB2 PHF1 PHF11 PHF19 PHF5A PHGDH PHLDA1 PHLDA3 PHLDB1 PHPT1 PHTF1 PHYH PIAS2 PIDD1 PIF1 PIGN PIGV PIH1D1 PIK3IP1 PIM2 PIMREG PIP5K1C PISD PITHD1 PITPNB PITPNC1 PITPNM1 PITRM1 PJA2 PKIA PKM PLA1A PLA2G4C PLAAT3 PLAAT4 PLAT PLAU PLCD3 PLCG2 PLCL2 PLD3 PLEKHA1 PLEKHF1 PLEKHG3 PLEKHM1 PLEKHO1 PLGRKT PLIN2 PLK1 PLK4 PLLP PLOD1 PLOD2 PLPP2 PLPP3 PLPP4 PLSCR1 PLSCR4 PLTP PLXNA1 PLXNA3 PLXNB1 PMAIP1 PMM2 PMPCA PMPCB PNKD PNMA2 PNO1 PNPLA2 PNPO POC1A POC5 POFUT2 POLD4 POLDIP2 POLE2 POLE3 POLQ POLR1C POLR1E POLR1H POLR2B POLR2C POLR2D POLR2F POLR2G POLR2I POLR2J POLR3H POMT2 POP1 POP5 PORCN POU2F2 PPAN PPFIBP1 PPIC PPIH PPIL1 PPM1D PPM1M PPP1CC PPP1R14B PPP1R14C PPP1R15A PPP1R3C PPP2R5C PPP2R5D PPT1 PQBP1 PRAME PRC1 PRDX1 PRDX5 PRELID1 PRICKLE2 PRICKLE4 PRIM1 PRKAB1 PRKAR1B PRKAR2A PRKCA PRKD1 PRKX PRMT1 PRMT5 PRNP PROM1 PROSER2 PRPF31 PRPF38A PRPF4 PRPSAP2 PRR11 PRRG1 PRSS23 PRUNE2 PRXL2A PRXL2C PSAP PSEN2 PSIP1 PSMA1 PSMA3 PSMA4 PSMB1 PSMB3 PSMB6 PSMB7 PSMB8 PSMB9 PSMC1 PSMC3 PSMC5 PSMD12 PSMD14 PSMD2 PSMD6 PSMD8 PSMD9 PSME4 PSMG1 PSRC1 PSTPIP2 PTBP1 PTDSS1 PTGER4 PTGES3 PTGR1 PTHLH PTK2 PTK7 PTMA PTMS PTPN2 PTPRB PTPRD PTPRE PTPRF PTPRM PTPRR PTPRU PTTG1 PUF60 PUS1 PUS7 PWP1 PXDN PXYLP1 PYCARD PYGL PYROXD2 QNG1 QPRT RAB23 RAB29 RAB31 RAB32 RAB34 RAB38 RAB40B RAB4B RAB5B RAB7A RABAC1 RABEPK RACGAP1 RAD21 RAD23B RAD51 RAD51AP1 RAD54L RAI14 RALA RALGDS RAN RANBP1 RAPGEF1 RASL11B RASSF2 RBBP9 RBCK1 RBM14 RBM28 RBM38 RBM42 RBM4B RBMX RBP7 RBX1 RCAN1 RCC1 RDH10 RECK RECQL4 REEP4 RELN REPIN1 RETREG1 RETSAT RFC3 RFC4 RFC5 RFLNB RFNG RGL1 RGMB RGS10 RGS12 RGS20 RHBDF1 RHBDF2 RHEX RHOB RHOBTB3 RHOD RHOT1 RIGI RIMS2 RIN2 RIOK3 RMC1 RMND1 RNASE4 RNASEH1 RNASET2 RNF126 RNF13 RNF144B RNF19A RNF19B RNF213 RNF26 RNF38 RNFT2 ROMO1 RPA3 RPF1 RPF2 RPL13 RPL13A RPL14 RPL21 RPL26L1 RPL29 RPL3 RPL36A RPL39L RPL4 RPL41 RPL5 RPL6 RPL7 RPL8 RPL9 RPLP0 RPLP1 RPP40 RPRD1A RPS13 RPS14 RPS2 RPS21 RPS24 RPS29 RPS5 RPS6KA2 RPS6KA4 RPS6KB2 RPS7 RPUSD2 RPUSD3 RPUSD4 RRAD RRAGB RRAGC RRAGD RRM2 RRM2B RRP15 RRP36 RRS1 RSAD2 RSL1D1 RTCB RTL8A RTL8C RTN4IP1 RUMY4 RUVBL2 RWDD1 RXRA RXYLT1 S100A11 S100A2 S100A3 S100A4 SAA1 SAA2 SAA4 SACK1D SALL2 SAMD9 SAMD9L SAMM50 SAP30 SAPCD2 SARAF SAT1 SBDS SBK1 SCAMP1 SCARB2 SCD SCD5 SCG5 SCIN SCN2A SCN3A SCOC SCRIB SDC1 SDC4 SDHAF3 SDHB SEC14L1 SEC31A SEC61A1 SEH1L SEL1L3 SEMA3A SEMA4D SEPHS1 SERF2 SERINC2 SERINC3 SERPINA1 SERPINE2 SERPINH1 SESN1 SESN2 SET SETD3 SETMAR SEZ6L2 SFN SFXN1 SFXN4 SGCE SGIP1 SGK1 SGO1 SGSH SH3BP4 SH3GL3 SHANK3 SHC1 SHC4 SHFL SHISA2 SHISA5 SHLD2 SHMT2 SHROOM3 SIGMAR1 SIPA1L2 SIRPA SIVA1 SKA1 SKA3 SKAP2 SKIC8 SKP1 SKP2 SLC11A2 SLC12A4 SLC15A3 SLC16A9 SLC19A1 SLC1A1 SLC22A15 SLC22A17 SLC25A10 SLC25A19 SLC25A22 SLC25A29 SLC25A3 SLC25A37 SLC2A10 SLC2A11 SLC31A2 SLC35A1 SLC35B1 SLC35B3 SLC35F2 SLC35F5 SLC36A4 SLC38A5 SLC39A10 SLC40A1 SLC41A3 SLC43A3 SLC44A3 SLC46A3 SLC4A11 SLC50A1 SLC67A1 SLC6A15 SLC7A14 SLC7A2 SLC7A5 SLC9A1 SLFN11 SLFN5 SLIRP SLITRK4 SLK SLN SMAD3 SMARCB1 SMC2 SMC4 SMIM12 SMIM14 SMIM19 SMIM43 SMYD4 SNAI2 SNAPC1 SNCA SNF8 SNRNP25 SNRNP40 SNRPA SNRPA1 SNRPB SNRPB2 SNRPC SNRPD1 SNRPD2 SNRPF SNRPN SNTB1 SNU13 SNX2 SNX33 SNX4 SNX5 SNX8 SOCS1 SOD2 SORBS2 SOX4 SP100 SP110 SP140 SPA17 SPAG5 SPARC SPATA18 SPC24 SPDL1 SPG11 SPHK1 SPINT1 SPOCK1 SPP1 SPRED1 SPRY1 SPSB3 SPTBN1 SQSTM1 SRC SRGAP1 SRGN SRM SRP72 SRPRB SRPX SRRD SRSF1 SRSF2 SRSF5 SSBP1 SSH1 SSNA1 SSR2 SSRP1 ST3GAL1 ST6GAL1 STAMBPL1 STARD13 STAT1 STAT2 STAT3 STAT4 STIL STIM1 STING1 STIP1 STK26 STK32B STK38 STOM STOML2 STOX2 STRAP STT3B STX12 STX1A STX3 SUGCT SULF2 SULT1C4 SUMO3 SUN2 SUSD1 SUSD4 SUSD6 SUV39H1 SVIL SYT11 SYT13 SYT15 SYTL1 SYTL2 SYTL4 TACC3 TACO1 TAF5 TAGLN2 TAGLN3 TAMM41 TANC1 TAOK2 TAP1 TAX1BP1 TBC1D2B TBC1D31 TBC1D4 TBC1D9 TBCE TBL1X TBX15 TCEA2 TCEA3 TCEAL8 TCERG1 TCF25 TCF4 TCIM TCIRG1 TDRD7 TEAD2 TEAD4 TEDC1 TEDC2 TENT4B TENT5A TENT5B TERF1 TFAM TFAP2A TFB2M TFIP11 TFPI2 TFPT TGFA TGFBR2 TGFBR3 TGIF1 TGM2 THAP11 THAP12 THBS1 THOC7 THOP1 THSD1 THSD4 TIAM2 TIGAR TIGD5 TIMCC TIMELESS TIMM10 TIMM44 TIMP1 TIMP2 TIPE1 TIPRL TK1 TK2 TLCD4 TLCD5 TLE1 TLL2 TM2D1 TM2D2 TM2D3 TM4SF1 TM7SF2 TM7SF3 TM9SF1 TMBIM4 TMEM106C TMEM126A TMEM132A TMEM140 TMEM14B TMEM158 TMEM163 TMEM178A TMEM183A TMEM185A TMEM200A TMEM217 TMEM219 TMEM256 TMEM44 TMEM51 TMEM54 TMEM59 TMEM62 TMEM87A TMEM98 TMPO TMPRSS2 TMSB15A TMTC4 TNFAIP3 TNFAIP8 TNFRSF10A TNFRSF10B TNFRSF11B TNFRSF14 TNFRSF1A TNFRSF21 TNFRSF25 TNFRSF6B TNFRSF9 TNFSF10 TNFSF13B TNFSF4 TNIK TNIP1 TNK2 TNS3 TOMM20 TOMM22 TOMM34 TOMM40 TOP2A TP53BP1 TP53BP2 TP53I3 TP53INP1 TP53INP2 TPD52L1 TPM2 TPM3 TPM4 TPMT TPP1 TPX2 TRA2A TRABD TRAF3IP2 TRAK1 TRAM1 TRAM2 TRAP1 TRAPPC9 TRIAP1 TRIB1 TRIM2 TRIM21 TRIM22 TRIM24 TRIM25 TRIM26 TRIM4 TRIM47 TRIM5 TRIM55 TRIM58 TRIM8 TRIOBP TRIP13 TRIP4 TRIT1 TRMT1 TRMT112 TRMT5 TRNP1 TRO TROAP TSC22D1 TSEN15 TSKU TSPAN14 TSPAN18 TSPAN33 TSPAN9 TST TTC27 TTC3 TTC32 TTC8 TTF2 TTK TTYH3 TUBA1C TUBA4A TUBB2A TUBB2B TUBB4B TUBB6 TUFM TWIST1 TXNDC12 TXNIP TXNRD2 U2AF1 U2AF2 UAP1 UBA7 UBAP2L UBD UBE2C UBE2G1 UBE2H UBE2J1 UBE2L3 UBE2L6 UBE2T UBQLN2 UBTD1 UBXN11 UBXN2A UCHL5 UGT1A6 UGT2B7 ULK1 UNC93B1 UNG UNKL UPP1 UQCC2 UQCC4 UQCR10 UQCRFS1 URM1 UROD USP13 UTP11 UTP18 UTP4 VAMP1 VANGL2 VAPA VARS1 VASN VAT1 VCAM1 VCAN VCL VGLL4 VKORC1 VOPP1 VPS25 VPS41 VPS4B VPS8 VRK1 VSTM1 VWCE WASL WBP11 WDR12 WDR18 WDR26 WDR4 WDR45B WDR62 WDR74 WDR75 WDR91 WFS1 WIPI1 WIPI2 WLS WNK4 WNT5B WRAP53 WSB1 WSB2 WWC1 WWTR1 XAF1 XPC XPO1 XPO4 XPR1 XRCC6 XXYLT1 YAP1 YARS1 YBX1 YEATS2 YPEL2 YPEL3 YPEL5 ZBTB20 ZBTB33 ZBTB4 ZC3H12A ZC3HC1 ZDHHC14 ZDHHC6 ZEB2 ZFAND3 ZFAND5 ZFPM1 ZFYVE26 ZHX2 ZNF165 ZNF195 ZNF207 ZNF217 ZNF219 ZNF22 ZNF239 ZNF250 ZNF280D ZNF319 ZNF337 ZNF462 ZNF503 ZNF511 ZNF519 ZNF622 ZNF654 ZNF682 ZNF689 ZNF789 ZNF83 ZNF839 ZNFX1 ZNG1E ZNHIT6 ZSWIM8 ZWILCH ZWINT ZYX

Column: pone.0060213.s010.xlsx-D_VD3-D_Veh-Symbol
Caption: The significantly changed genes (>1.5 fold, q<0.05) were retrieved and annotated (**Table S1**)  Gene lists (>1.5 fold, q<0.05).(XLSX)  Click here for additional data file
Genes (144): ABCB1 ACSS2 ADAMTS9 ADRB2 AFAP1L2 AK5 AKAP12 ALPK2 AMY1A ANXA3 B4GALT1 BST2 C5orf46 CA2 CAMP CAT CCDC80 CCL20 CCND2 CDH11 CDKN1C CLASP1 CMIP COL11A1 COL18A1 COL1A1 COL4A2 COXFA4L3 CPD CRYAB CSNK1G2 CYGB CYP24A1 CYP3A5 DDIT4 DENND6B DPP4 DUSP1 EDN1 EFEMP1 EPAS1 FAM20C FAM43A FLG G0S2 GEM GLS GPN1 GRK5 HELZ2 HERC5 HERC6 HES1 HIF1A HTRA1 IFI16 IFI27 IFI35 IFI44 IFI44L IFIT1 IFIT3 IFITM1 IFITM3 IGFBP4 IGFL3 IL11 IL1B IRF7 ISG15 ISG20 ITGB2 KCNIP1 KIF12 KLF4 KRT34 LAMB3 LARP4 LCN2 LCP1 LIPG LRIG1 LRRC61 LY6E MAGED1 MAMDC2 MAPK13 MEOX1 MX1 MX2 NEFL NEURL3 NIBAN1 NPPB NR2F2 OAS1 OAS2 OLFML2A PARP12 PCDH20 PDPN PISD PLA1A PTGS2 PTMA QPRT RARRES2 RDH10 RGS2 RNF213 RPL9 SAMD9L SEMA3A SERINC2 SERPINE2 SH3RF2 SLC15A3 SLC22A3 SLC7A2 SLCO2A1 SLCO2B1 SP110 SRGN STAT2 STK26 SUMO2 SUSD4 SYTL2 TGFA TGFB2 TMEM158 TMEM59L TMEM97 TNFRSF11B TRIM25 TSPAN4 TSPAN5 UBD UGT1A6 VASN VCAM1 WNT5A WSB2 XAF1

Column: pone.0060213.s010.xlsx-D_Dex-D_Veh-Symbol
Caption: The significantly changed genes (>1.5 fold, q<0.05) were retrieved and annotated (**Table S1**)  Gene lists (>1.5 fold, q<0.05).(XLSX)  Click here for additional data file
Genes (505): ABCA1 ABCB1 ABCC4 ABTB3 ACKR3 ACO1 ACSL3 ADA ADAMTS5 ADGRG1 ADGRG6 ADRB2 AGBL5 AHNAK AIF1L AKR1B1 AKR1C3 ALOX5AP ALPK2 ALPL ALPP AMPH AMY1A ANGPTL4 ANKRD10 ANKRD33 ANXA2 AOX1 APLP1 ARFGAP1 ARHGEF2 ARID5B ARSI ASNS ATP6V1B2 AURKB AXIN2 BAAT BAMBI BCAP29 BCHE BEX2 BIRC3 BMP4 BOLA3 C19orf33 C1QTNF1 C1orf198 C6orf58 CAB39 CADM1 CASK CCDC148 CCL2 CCL20 CCNA2 CCND2 CCND3 CCNYL1 CD44 CD82 CDC42EP3 CDC50A CDCA5 CDCP1 CDH13 CDK5RAP3 CDK6 CDKN1C CDKN2A CDKN2B CDV3 CEP55 CFAP58 CFAP74 CFB CFH CFLAR CGNL1 CHRNA5 CHST14 CITED4 CLCA2 CLCN7 CNN1 COA8 COL16A1 COL18A1 COL4A5 COL5A2 COL6A1 COL7A1 COQ8A COXFA4L3 CPA4 CPD CREB1 CREG1 CRISPLD2 CRYAB CSF2 CTH CTSD CXCL12 CXCL16 CXCL5 CXXC5 CYFIP2 CYGB CYP24A1 CYTL1 DCBLD1 DCN DDAH1 DDX24 DDX51 DDX60 DENND2B DESI1 DHCR7 DHRS3 DIXDC1 DMC1 DNAJB4 DPYSL3 DPYSL4 DTX2 DUSP1 DUSP10 DUSP19 DUSP23 DUSP5 DYNC1H1 DYRK2 EBP EDNRA EFEMP1 EFHD1 EFNB2 EFNB3 EGFR EGR1 EID2B ELF3 ELOVL1 EMP1 ENC1 EPHX1 EPSTI1 ERGIC1 ETS1 EVA1A EVL EXOG F3 FAIM FAM107B FAM110B FAM20C FASN FBLN1 FBXO21 FBXO32 FCGRT FERMT2 FEZ1 FKBP14 FKBP5 FLG FOLR3 FOXC1 FSTL3 FUT8 FXYD2 GABARAPL1 GADD45B GALNT12 GAMT GAS1 GASK1B GBP2 GCHFR GCNT3 GDF15 GDF5 GDPD1 GLIS3 GMDS GOLT1A GPRC5C GPX4 GRAMD2B GRN H2BC12 H3-3A HAVCR2 HELZ2 HES1 HIPK2 HKDC1 HLA-DOA HMGCR HMGCS1 HOOK1 HOXA10 HS3ST1 HSPA12A HYPK ID2 IDI1 IDUA IFI35 IFI44 IFI44L IFIT1 IFIT2 IFIT3 IFITM1 IFITM2 IFITM3 IGF2BP2 IGFBP3 IGFBP5 IGSF3 IL11 IL1A IL1B IL6 INO80C IP6K3 IRS2 ISG15 ISG20 ITGA10 ITPKA KBTBD11 KCNIP1 KCNIP3 KCNJ15 KCNJ8 KIF12 KIFC1 KLF4 KLF6 KLF9 KRT7 KRT80 KYNU LAMA5 LAMB3 LAP3 LARGE1 LCN2 LDLR LGMN LIMCH1 LITAF LMOD3 LOX LOXL1 LOXL3 LOXL4 LPIN1 LPP LRATD2 LRIG1 LRRC17 LRRFIP1 LRRN3 LSAMP LSS LTBP3 LTBP4 MACROH2A2 MAGT1 MALL MAOA MAP1B MAP3K7CL MARCKSL1 MATN2 MBD4 MCM8 MDK MELK MEOX1 MFGE8 MIOS MLKL MOXD1 MRPS6 MSMO1 MT1A MT1E MT1F MT1G MT1M MT1X MTHFD2 MX1 MX2 MYADM NCAPG NCKAP5 NCOA7 NDRG4 NDST1 NDUFAF2 NECTIN3 NEDD9 NEU1 NEURL3 NFKBIZ NLRP8 NOCT NOP53 NPPB NPR3 NR2F2 NRBP2 NRCAM NREP NRG1 NTNG1 NTPCR OAF OAS2 OCIAD1 ODAPH OGDHL OLFML2A OLFML3 OSBPL10 OSTF1 OXTR PAX8 PCED1B PCK2 PDZK1IP1 PFKFB4 PHLDB1 PIK3IP1 PIM1 PIM2 PKM PLA1A PLAU PLD3 PLLP PLTP PMEPA1 PNKD PON2 PPA2 PPARG PPME1 PPP1R3C PRC1 PRICKLE1 PRICKLE2 PRKAG2 PRR5 PRSS23 PRUNE2 PSAP PSMC3IP PSTPIP2 PTGIS PTHLH PTOV1 PTPN1 PYROXD2 RAB31 RAB32 RARRES2 RCAN1 RDH10 RGS2 RHEX RHOQ RIGI RIPK4 RNASET2 RNF213 RPL13A RPS23 RPS29 RSAD2 SAA1 SALL2 SAMD9L SBDS SCD SCEL SCIN SCNN1A SDC4 SEC14L1 SEMA3A SEMA3C SERPINE1 SERPINE2 SEZ6L2 SFN SGK1 SGSM2 SH3BGRL2 SH3GL3 SH3GLB1 SHROOM4 SIPA1L2 SLAMF8 SLC1A3 SLC22A5 SLC35G2 SLC38A2 SLC44A3 SLC46A3 SLC7A14 SLC7A5 SLITRK4 SMG1 SMOX SOCS1 SOD2 SORT1 SOX9 SP110 SPARC SPDL1 SPOCK1 SPP1 SQLE SRGN STAT4 STING1 STX11 SULF2 SUSD4 SYTL2 TACC2 TAP1 TBC1D19 TCAF1 TDP1 TEAD2 TENT5B TFPI2 TGFBI TIMP2 TIPARP TK1 TMEM132A TMEM154 TMEM158 TMEM163 TMEM17 TMEM178A TMEM62 TMSB15A TNF TNFAIP2 TNFRSF11B TNFRSF19 TNFSF10 TP53BP2 TPP1 TRAM1 TRIB1 TRIB3 TRIM55 TRIP13 TRNP1 TRO TSC22D1 TSC22D3 TSPAN18 TTC29 TUBB2A TUBB6 TXNDC12 UAP1 UBD UBTD1 UGT2B7 UPP1 VANGL2 VASN VEGFB VGF VGLL4 VWCE WDR13 WFS1 WNT5B WNT7B WWTR1 XAF1 XRN1 YPEL3 ZFP36 ZNF669 ZNF682 ZNF69 ZNF827
